Paper: PMC12382913
Gene lists read by software from the paper's tables and supplementary files (Rummagene). Names were converted to human gene symbols, whatever the organism studied; row order is not kept.

Column: animals-15-02345.nxml-Table_1-Gene
Genes (6): GLUD1, GRIA1, RPS18, SLC1A1, SLC1A3, SLC2A4
